Gene lists read by software from the paper's tables and supplementary files (Rummagene). Names were converted to human gene symbols, whatever the organism studied; row order is not kept.

Genes (1542): AAGAB AASDH ABCC1 ABCC4 ABCD3 ABHD15 ABHD6 ABITRAM ABL1 ABL2 ABLIM3 ACAP2 ACAT1 ACBD5 ACBD6 ACCS ACER3 ACKR3 ACOT9 ACOX1 ACP2 ACSF2 ACTN1 ACTRT3 ACVR1 ACVR2A ADAM10 ADAM12 ADAM19 ADAM9 ADAMTS12 ADGRE2 ADGRF1 ADGRF4 ADGRG6 ADI1 ADPGK ADSL AFAP1L1 AFAP1L2 AGA AGFG1 AGO2 AGPAT4 AGPS AHCYL2 AIM2 AJAP1 AK3 AK6 AK7 AK9 AKR1B1 AKT1 ALDH1A1 ALDH1A3 ALDH3A2 ALDH5A1 ALG1 ALX1 AMDHD1 AMIGO2 AMOTL1 ANAPC15 ANAPC16 ANGPT2 ANGPTL4 ANKLE2 ANKRD18B ANKRD35 ANXA1 ANXA3 AP1AR AP3B1 AP4S1 APBB2 APCDD1 APCDD1L APLP2 APOO APOOL APPL1 AR ARAP3 ARCN1 AREG ARF4 ARFGAP3 ARFIP1 ARHGAP21 ARHGAP22 ARHGEF26 ARHGEF3 ARHGEF37 ARIH2 ARL14 ARL4A ARL6 ARMC10 ARPIN ARR3 ARRB2 ARSJ ASAH1 ASCC1 ASF1A ASPHD2 ASPN ASS1 ATF3 ATG16L2 ATIC ATL1 ATL2 ATP1B1 ATP6V0E2 ATXN7 AXIN2 B3GALT6 B3GLCT B3GNT5 B4GALT1 B4GALT4 BAG1 BAG2 BAG5 BASP1 BATF2 BBIP1 BCAM BCAT1 BCCIP BCHE BCL11B BCO1 BEND6 BEX2 BEX3 BEX4 BICD1 BID BKGD BLVRA BMPR1B BNC1 BOLA3 BPGM BRD3OS BRIX1 BTBD10 BTBD16 BTBD3 BTG1 C10orf143 C12orf43 C15orf61 C17orf100 C17orf58 C1QTNF6 C1orf21 C1orf50 C1orf52 C1orf74 C2CD4A C2orf76 C6orf141 C8orf48 C9 CA2 CA9 CAB39 CACNA2D1 CACNA2D2 CACNB4 CALB1 CALU CAMK2N2 CANT1 CAP2 CAPN2 CAPN3 CARD10 CARD6 CAVIN3 CBLB CBX7 CCDC102B CCDC121 CCDC126 CCDC17 CCDC186 CCDC28A CCDC3 CCDC51 CCDC71L CCDC8 CCDC88C CCDC92 CCL20 CCL4 CCN1 CCN4 CCNA1 CCNJL CCNYL1 CCSAP CD1A CD207 CD37 CD38 CDC27 CDC37L1 CDC42BPB CDC42BPG CDC42EP3 CDCP1 CDH11 CDH13 CDH22 CDH3 CDHR1 CDK14 CDK20 CDK6 CDR2L CEACAM6 CELSR1 CELSR2 CENPU CEP44 CFAP68 CFI CGAS CGREF1 CHL1 CHMP2B CHN1 CHP2 CHST11 CHST15 CHSY3 CLCA4 CLDN1 CLDN12 CLDN20 CLEC1A CLINT1 CLMN CMSS1 CMTM3 CMTM6 CMYA5 CNGB1 CNNM1 COA6 COBL COBLL1 COCH COG7 COL10A1 COL11A1 COL12A1 COL22A1 COL27A1 COL4A1 COL4A2 COL4A6 COL8A1 COL8A2 COQ7 COQ8A COX7B CPA3 CPAMD8 CPEB3 CPPED1 CPXM1 CRACDL CREB3L2 CREB3L4 CRELD2 CRISPLD1 CRY2 CRYAB CRYBG3 CRYL1 CRYM CSPG4 CST1 CST4 CTBP2 CTDSPL CTHRC1 CTNNAL1 CTSB CTSC CTSF CTSL CTSZ CTTNBP2NL CUL3 CXADR CXCL1 CXCL13 CXCL17 CXCL2 CXCL3 CXCL5 CXCL6 CXCL8 CYB561A3 CYB561D1 CYB5D2 CYP27B1 CYP2E1 CYP2J2 CYP2R1 CYP2S1 CYP3A7-CYP3A51P CYREN CYRIB CYTH1 D2HGDH DAAM1 DACT1 DBN1 DCAF1 DCAF12 DCBLD1 DCP1B DCT DDIT3 DDIT4 DDX10 DDX3Y DEGS1 DENND1A DENND2B DENR DESI2 DEXI DGKI DHRS7 DIPK1C DISP1 DLG5 DLL1 DLX4 DLX6 DMRTA2 DNAAF9 DNAH5 DNAI3 DNAJA4 DNAJB4 DNAJB5 DNAJC19 DNASE1L1 DNMT3A DOCK11 DORIP1 DPF2 DPP3 DPP6 DQX1 DSC3 DSP DUSP12 DUSP18 DUSP23 DUSP28 DUSP6 DYNC1LI1 DYNC2I1 DYNLRB2 DYNLT1 DYRK2 DYSF DZIP1 EAF2 EBF4 ECHDC2 EDEM1 EDN3 EDNRA EDNRB EFNA4 EFNB3 EFS EGFL6 EGFLAM EGLN3 EHBP1L1 EIF1AY EIF3F EIF4A3 EIF5A2 ELAVL2 ELK3 ELL3 ELP4 EMB EMC3 EMG1 EMP1 EMP2 ENC1 ENGASE EOGT EPAS1 EPB41 EPB41L4A EPB41L4B EPHB1 ERBB3 ERCC5 ERG ERICH5 ERMARD ERO1A ERRFI1 ERVMER34-1 ESCO1 ESM1 ESYT1 ETFRF1 ETHE1 ETS1 ETS2 ETV7 EVA1A EVA1C EXPH5 EXT2 EYA2 EYA4 F2RL2 FAABTP FAAH2 FADD FAF2 FAH FAM114A1 FAM13C FAM167A FAM171B FAM20A FAM221A FAM8A1 FAP FASTKD1 FAT1 FBN2 FBXW7 FCER1A FCGBP FCMR FDCSP FER FERMT1 FERMT3 FEZ1 FFAR4 FGD4 FGF11 FIG4 FIGN FJX1 FKBP10 FKBP11 FKBP9 FKRP FLNB FLOT1 FLOT2 FLRT3 FLT1 FMN1 FMNL1 FMNL2 FMNL3 FMO5 FOLH1 FOXF2 FOXN2 FOXO3 FOXO4 FOXO6 FOXQ1 FRAT2 FRMD6 FRY FSCN1 FSD1L FST FTSJ1 FTSJ3 FUCA2 FUT4 FYCO1 GABARAPL1 GABPB1 GADD45A GALNT10 GALNT14 GALNT2 GALNT7 GANAB GANC GARIN5A GATA3 GATM GCHFR GDAP1 GDAP2 GDF10 GDPD2 GEMIN6 GET4 GFI1 GIPC2 GJA3 GJA5 GJC1 GLCCI1 GLDN GLI3 GLIPR1 GLIS2 GLIS3 GLO1 GLT1D1 GMPR GNA12 GNAI1 GNB5 GNGT1 GNLY GNPDA1 GOLGA4 GOLIM4 GP1BA GPLD1 GPN2 GPR137B GPR143 GPR161 GPR176 GPR39 GPR68 GPRC5A GPX7 GRB10 GREM1 GRIA3 GRIP1 GRIPAP1 GRP GRTP1 GSDME GSE1 GSS GSTA3 GSTA4 GSTM1 GSTM2 GSTM3 GSTM4 GSTO1 GSTO2 GSTT2 GTF2IRD2 GUCD1 GUCY1A1 GUCY1B1 GULP1 GYG1 H3C1 HAPLN3 HAPSTR1 HCK HDAC1 HDAC4 HECTD3 HEY2 HEYL HHAT HIF1A HIF1AN HINT3 HLA-DQA1 HLA-DQB2 HLF HOOK3 HOPX HOXA7 HOXB7 HOXD10 HOXD11 HOXD8 HPGDS HRH1 HSD17B8 HSDL2 HSF2BP HSPH1 HTR7 HTRA2 HUS1 HYCC2 HYOU1 ID2 ID4 IER3IP1 IFITM2 IFITM3 IFNE IFNK IFT46 IGBP1 IGF2BP3 IGFBP6 IGK IGLL5 IGSF11 IKBIP IKZF5 IL12RB2 IL13RA1 IL15RA IL17RD IL1A IL1B IL1RAP IL20 IL24 IL33R IL40 IL4R IL6 IL6R ILDR2 ILF2 IMMP1L INHBA INO80 INSIG2 INSYN1 INTU IRAG2 IRAK1BP1 IRX3 IRX5 ISL1 ITGA1 ITGA3 ITGA6 ITGAM ITM2C ITPR2 IWS1 JADE2 JAG1 JCHAIN JOSD1 JPH1 JPT1 KANK4 KAT6B KAT7 KATNA1 KCNK1 KCNK10 KCNMA1 KCNMB4 KCTD6 KDELR3 KDM1A KDM5C KDM5D KDM6A KHDRBS3 KIAA0232 KIAA1217 KIAA1586 KIF13A KIF16B KIF21A KIF26B KIF7 KIRREL1 KIT KIZ KLB KLF8 KLF9 KLHDC7B KLHL6 KRABD1 KRABD3 KRT24 KRT4 KRT75 KY KYNU L3HYPDH L3MBTL4 LAMA3 LAMA5 LAMB1 LAMB3 LAMP5 LANCL1 LAYN LDHB LDLRAD3 LELP1 LEMD1 LETM2 LFNG LGALS1 LGALS3 LHFPL2 LIAS LIPA LIPG LIPT1 LMO4 LNPK LNX1 LONRF1 LOX LOXL2 LPCAT1 LRCH2 LRFN1 LRP2BP LRP4 LRRC75B LRRK1 LSP1 LTBP1 LTBP2 LUM LUZP1 LY96 LYAR LYPD6B LYRM9 LYSMD2 LYSMD4 LZTS3 MAB21L3 MACROH2A1 MACROH2A2 MAGEA6 MAGED2 MAGI1 MAN1A2 MAN2A1 MAOA MAP3K4 MAP3K5 MAP3K8 MAP4 MAP4K4 MAPKAPK5 MARK1 MARK3 MARVELD1 MBNL3 MBTD1 MCAM MCC MCEE MCTP1 MCUB MECOM MED9 MEF2D MEGF9 METTL1 MEX3B MFAP2 MFHAS1 MGAT2 MGST2 MICA MICAL2 MIDEAS MIEF1 MIMS1 MIPEP MISFA MITF MKRN1 MLANA MLKL MLPH MME MMP1 MMP10 MMP13 MMP3 MMP9 MN1 MNAT1 MOAP1 MOB3B MORC4 MPP7 MPV17 MPZL1 MRGBP MRPL1 MRPL18 MRPL32 MRPL47 MRPL48 MRPS17 MRPS18C MRPS28 MRPS6 MS4A2 MSANTD3 MSH3 MSMB MSR1 MSTO1 MTAP MTFP1 MTMR1 MUS81 MYB MYCL MYEF2 MYH14 MYH9 MYLIP MYO10 MYOM2 MYOM3 NAA30 NABP1 NACC2 NAF1 NAMPT NANOS1 NAP1L2 NARS2 NAT14 NAV1 NCKAP5 NCOA1 NCOA2 NDFIP2 NDRG1 NDRG2 NDUFS1 NEBL NEFL NEFM NEK6 NEMF NES NFAT5 NFIC NFIL3 NFIX NFKBIZ NID1 NID2 NISCH NKG7 NME7 NMNAT3 NNMT NOA1 NOLC1 NOP14 NOP2 NOTCH1 NOX4 NPEPPS NPFF NPIPB15 NPNT NPTX2 NR2E1 NR2F1 NRAS NRCAM NREP NRG1 NRG2 NRIP1 NRIP3 NRP2 NSMCE1 NT5E NTAQ1 NTNG2 NTPCR NUAK1 NUBP1 NUDT12 NUDT2 NUDT5 NUDT7 NUP37 NUP62 NUPR1 NVL NXN NYNRIN OAZ3 OCA2 OCIAD2 OCLN ODC1 ODF2L OLFM2 OLFML2B OMA1 OPN3 OPRPN OSBPL2 OSBPL3 OSBPL5 OSBPL6 OSMR OTUD1 OXA1L OXCT1 OXR1 OXSR1 P2RX7 P2RY14 P3H2 PABIR1 PABPC4L PAK1 PALMD PANX1 PAPSS2 PAQR6 PARD3 PARM1 PARP6 PARS2 PBX1 PBX4 PC PCBD2 PCDH17 PCDH19 PCDH7 PCF11 PCID2 PCSK1 PCSK9 PDCD6IP PDE3A PDE4B PDE4D PDE8A PDGFC PDGFRB PDIA4 PDK3 PDLIM1 PDPN PELI3 PERP PEX7 PFKP PFN2 PGAP3 PGM2L1 PHETA2 PHF23 PHGDH PHKA1 PHLDA1 PHLDB2 PHTF1 PI15 PIAS1 PIGC PIGN PIK3C2G PIK3CB PIK3CD PIK3IP1 PIM2 PITPNM3 PJA1 PKM PKP2 PLAA PLAAT1 PLAC8L1 PLAG1 PLAT PLAU PLBD2 PLEK2 PLEKHA1 PLEKHA2 PLEKHA5 PLEKHG4B PLEKHM3 PLEKHO1 PLEKHO2 PLK2 PLLP PLOD2 PLOD3 PLP1 PLPBP PLPP5 PLPP6 PMEL PMEPA1 PML PNLIPRP2 PNMA2 PNPLA1 PNPLA4 POFUT4 POLR2H POLR3K POP1 POPDC3 POU2F3 PPBP PPFIA4 PPIB PPIC PPIP5K1 PPP1R18 PPP1R26 PPP1R36 PPP1R3B PPP1R3C PPP2CA PPP2R2A PPP2R3A PPP4R4 PPP6C PRAG1 PRDM13 PRICKLE1 PRKCQ PRKRA PRORP PROS1 PROSER2 PRPF4 PRPS1 PRR12 PRR5 PRRG1 PRSS16 PRSS21 PRSS23 PRXL2C PSAP PSAT1 PSCA PSMA7 PSMC2 PSMD2 PSMG1 PTGFRN PTGS1 PTGS2 PTH2R PTHLH PTP4A1 PTPN1 PTPN12 PTPRD PTRH2 PTTG1IP PTX3 PUDP PXDC1 PXDN PXDNL PYGL QPCT QRFPR QRICH1 RAB11FIP5 RAB20 RAB22A RAB29 RAB31 RAB32 RAB6B RABGAP1L RAC2 RAG1 RALA RALB RALGAPA2 RALGPS2 RAP2B RAPGEF1 RAPGEF3 RASAL2 RASSF1 RASSF8 RB1CC1 RBBP6 RBKS RBM18 RBM8A RBMS1 RBP7 RDX REEP5 RERG RETSAT RFLNB RGL1 RGL2 RGS10 RGS17 RHOT1 RIC3 RIDA RIN1 RIPOR1 RLN2 RNASE1 RNASE2 RNF112 RNF145 RNF166 RNF175 RNF19B RNF34 RNF4 RNF43 RNF44 RNF8 RPA3 RPH3AL RPRML RPS15A RPS23 RPS29 RPS4Y1 RPS6KA6 RPS6KL1 RRAGD RRAS2 RRS1 RSPH1 RTN3 RUNX2 RUNX3 S100A10 S100A6 S100A7A SAAL1 SALL2 SAT1 SATB1 SCCPDH SCG2 SCG5 SCML2 SCRN1 SDK1 SDK2 SEC13 SEC22A SEC23A SEC24A SEL1L3 SELENBP1 SELENOP SEMA3C SEMA4C SEMA6A SERGEF SERPINA1 SERPINA3 SERPINB1 SERPINE1 SERPINE2 SERPINH1 SETD7 SFRP1 SFT2D1 SGCE SGMS2 SH2B3 SH2D2A SH2D5 SH3BP2 SH3KBP1 SH3PXD2B SH3RF3 SH3TC1 SH3YL1 SHC1 SHISA5 SHISAL1 SHLD1 SHROOM2 SIKE1 SIPA1L1 SIRPA SIRT1 SIT1 SKIC3 SKIDA1 SLC13A5 SLC15A2 SLC16A1 SLC16A10 SLC16A14 SLC17A5 SLC1A4 SLC1A6 SLC20A1 SLC25A13 SLC25A23 SLC25A28 SLC25A32 SLC25A43 SLC2A12 SLC2A9 SLC35B4 SLC35F3 SLC37A3 SLC39A7 SLC3A1 SLC43A3 SLC44A5 SLC45A4 SLC49A4 SLC52A1 SLC68A1 SLC6A15 SLC9A1 SLCO3A1 SLFN11 SLITRK2 SMAD7 SMARCAL1 SMARCD2 SMG8 SMIM14 SMIM3 SMPDL3A SNAI2 SNAPC1 SNCA SNX10 SNX16 SOCS3 SOSTDC1 SOWAHA SOX11 SOX4 SOX6 SPAG16 SPATA18 SPATA2L SPECC1 SPESP1 SPINK1 SPOCD1 SPPL3 SPRED2 SPRY1 SPRY4 SQOR SRCIN1 SRGAP1 SRPX SRPX2 SRSF8 SRY SS18 SST ST6GALNAC2 STAR STARD4 STAU2 STC1 STC2 STEAP1 STEAP1B STING1 STK17A STK31 STON2 STX17 STXBP1 STXBP6 SUDS3 SUGCT SULF1 SULF2 SULT1E1 SUMO3 SUSD1 SVIP SWAP70 SYAP1 SYBU SYNPO SYT11 TAPBP TAS2R4 TBCE TBCK TCEA3 TCHP TCIRG1 TCN1 TCP11L1 TCP11L2 TDO2 TDRP TEAD2 TEC TEDDM1 TENM2 TENM3 TES TESK2 TET2 TET3 TEX101 TFAP2B TFAP2C TFG TGFA TGFB2 TGFB3 TGFBR1 TGIF2 THAP1 THAP5 THBS1 THEM5 THEMIS2 THG1L THRB THY1 TIMMDC1 TIMP1 TINCR TIPARP TLCD3A TLNRD1 TLR2 TLR5 TM2D2 TM4SF1 TM4SF18 TM7SF3 TMC7 TMEM101 TMEM126A TMEM129 TMEM131L TMEM171 TMEM184B TMEM187 TMEM198 TMEM200A TMEM200B TMEM62 TMPRSS11D TMT1A TMTC1 TNC TNFAIP1 TNFAIP2 TNFAIP3 TNFAIP6 TNFAIP8 TNFRSF10B TNFRSF10D TNFRSF11B TNFRSF19 TNFSF10 TNFSF13 TNIP2 TNIP3 TNKS TNNT2 TOMM34 TOPORS TOR1B TP53 TP53BP2 TP53INP1 TPD52 TPPP3 TPSAB1 TPSB2 TRAF3IP3 TRAM1L1 TRAM2 TRAPPC14 TRAPPC6A TREM1 TREM2 TRIM14 TRIM32 TRIM33 TRIM35 TRIM37 TRIM6 TRIM63 TRIO TRIP4 TRPM1 TSC1 TSEN54 TSHZ3 TSLP TSPAN33 TSTD1 TTC12 TTC32 TTC39C TTC7B TTLL11 TTYH3 TUBB4A TUBB6 TULP4 TUSC3 TVP23C TYMP TYR TYRP1 TYW2 UAP1 UBAP2 UBE2Q2 UBE2Z UBLCP1 UBQLN2 UBTD2 UCN2 UFC1 UGDH UNC5A UPK1B UPP1 UQCC6 USP3 USP30 USP51 USP54 USP9Y UTP14A UTY VAMP2 VAV2 VEGFA VEGFC VIPR1 VLDLR VMA22 VMP1 VNN1 VPS26C VPS52 VSIG10 WASHC3 WDR1 WDR43 WDR45B WDR47 WDR54 WDR7 WDR70 WDR77 WDR91 WDSUB1 WNT10B WNT7A WSB1 WWC3 XK XPR1 XRCC4 YWHAH ZBED11 ZBED4 ZBP1 ZBTB22 ZBTB3 ZCCHC17 ZDHHC3 ZDHHC4 ZDHHC7 ZFHX4 ZFP57 ZFY ZHX1 ZKSCAN5 ZNF114 ZNF143 ZNF155 ZNF22 ZNF226 ZNF230 ZNF275 ZNF383 ZNF420 ZNF431 ZNF439 ZNF469 ZNF571 ZNF615 ZNF630 ZNF649 ZNF670 ZNF697 ZNF706 ZNF711 ZNF746 ZNF778 ZNF805 ZNFX1 ZNRF3 ZSCAN32 ZSWIM3 ZUP1
Column: 12885_2021_8604_MOESM1_ESM.xlsx-Supplementary_Table_1-Supplementary_Table_1_Genes_in_the_module_5_for_cSCC_in_the_GSE45216-98774_dataset
Caption: We identified a total of 26 modules in the GSE452**1**  Additional file 1: Supplementary Table 1. Genes in the module 5 for cSCC in the GSE45216–98774 dataset. Supplementary Table 2. Genes in the module 23 for AK in the GSE45216–98774 dataset. Supplementary Table 3. Genes in the module 9 for normal sample in the GSE45216–98774 dataset. Supplementary Table 4. Genes in the module 5 for cSCC in the GSE108008 dataset. Supplementary Table 5. Genes in the module 10 for AK in the GSE108008 dataset. Supplementary Table 6. Genes in the module 7 for normal sample in the GSE108008 dataset. Supplementary Table 7. Overrepresented GO terms in the module 5 relevant for cSCC in the GSE45216–98774 dataset. Supplementary Table 8. KEGG functional enrichment of genes in the module 5 relevant for cSCC in the GSE45216–98774 dataset. Supplementary Table 9. KEGG functional enrichment of genes in the module 23 relevant for AK in the GSE45216–98774 dataset. Supplementary Table 10. Overrepresented GO terms in the module 9 relevant for normal tissue in the GSE45216–98774 dataset. Supplementary Table 11. KEGG functional enrichment of genes in the module 9 relevant for normal tissue in the GSE45216–98774 dataset. Supplementary Table 12. Overrepresented GO terms in the module 5 relevant for cSCC in the GSE108008 dataset. Supplementary Table 13. KEGG functional enrichment of genes in the module 5 relevant for cSCC in the GSE108008 dataset. Supplementary Table 14. Overrepresented GO terms in the module 10 relevant for AK in the GSE108008 dataset. Supplementary Table 15. KEGG functional enrichment of genes in the module 10 relevant for AK in the GSE108008 dataset. Supplementary Table 16. Overrepresented GO terms in the module 7 relevant for normal tissue in the GSE108008 dataset. Supplementary Table 17. KEGG functional enrichment of genes in the module 7 relevant for normal tissue in the GSE108008 dataset. Supplementary Table 18. Differentially expressed genes when cSCC compared with AK samples in dataset GSE45216–98774. Supplementary Table 19. Differentially expressed genes when AK compared with normal samples in dataset GSE45216–98774. Supplementary Table 20. Differentially expressed genes when cSCC compared with AK samples in dataset GSE108008. Supplementary Table 21. Differentially expressed genes when AK compared with normal samples in dataset GSE108008. Supplementary Table 22. Differential expression in 21 different TCGA cancer types. Supplementary Table 23. Association of hub gene expression with patient overall survival for different cancer types

Genes (30): ABCC5 ACOX3 CNKSR3 COMP F3 GM2A INPP5E KRT9 LRATD1 MT1E MT1F MT1G MT1H MT1HL1 MT1X MT2A NOS1 OSBPL11 PITX2 SERAC1 SLC30A4 SLC60A2 SORT1 SOX7 STK26 SUSD4 TGFBI THBS3 TRPS1 ZSCAN31
Column: 12885_2021_8604_MOESM1_ESM.xlsx-Supplementary_Table_2-Supplementary_Table_2_Genes_in_the_module_23_for_AK_in_the_GSE45216-98774_dataset

Genes (316): AADAT ABCA6 ABCA9 ABCC9 ACKR4 ADAM33 ADD3 ADGRD1 ADH1B AGAP1 AGTR1 AKAP12 ALDH4A1 ALKAL2 ANGPTL1 ANK2 ANXA11 AOC3 AOX1 AP4E1 APOD AQP1 ARL6IP5 ARMCX3 ARMH4 ATAD3A BEST4 BMP3 C17orf75 C1QTNF7 C3 C3orf18 CA5B CAB39L CADM3 CADPS2 CAVIN2 CCBE1 CCDC50 CCDC80 CCL23 CCN5 CCNE1 CD248 CD34 CEP126 CFD CFH CFHR2 CHRDL1 CLCN6 CLDN11 CLEC14A CLU CNKSR2 CNOT10 COL28A1 COLEC12 CORO2B CP CPE CPQ CRTAP CSNK1A1 CTTNBP2 CXCL12 CYBRD1 CYP4X1 DAAM2 DCLK1 DCN DENND2A DKK2 DTD2 E2F1 EEF2KMT EFEMP1 EID1 ELAPOR2 ELN EMCN ENPP1 EPB41L2 EPS8 ESPL1 ETNK2 F10 F13A1 FABP4 FAM107A FAM13A FAM149A FAM162B FAM228B FAM3B FAT4 FBLN1 FBLN7 FCGRT FGD5 FGFBP2 FHL1 FIBIN FOLR2 FTO FXYD6 FZD4 GALNT12 GALNT15 GALNT16 GAS1 GASK1A GFRA1 GNE GPC3 GPM6B GPR34 GPRC5B GPX2 GRM3 GSTM5 GYPC HAS2 HEBP1 HES2 HHATL HIF3A HNMT HOXA10 HOXB2 HOXC4 HRCT1 HSD17B11 HSPA12B HSPB2 HSPB7 IGFBP5 IL17D IL1R1 INSM1 IRAG1 IRX1 ISM1 ITGBL1 ITIH5 JAM2 JAM3 JAZF1 KBTBD12 KCNA6 KCNK2 KCTD12 KRT73 LCA5 LDB2 LGR5 LIFR LIPC LMO2 LNP1 LOXL4 LPL LRFN5 LRRC2 LRRN4CL LSG1 LVRN LYVE1 MAMDC2 MAP1A MAP1B MARCO MEOX1 MFAP5 MICALL1 MMP27 MMRN1 MOCS3 MPDZ MPHOSPH6 MRAP2 MSX1 MXRA5 NAP1L3 NDFIP1 NDN NECTIN3 NHS NOSTRIN NOVA1 NR3C2 NUDT6 OLFML1 OMD OSR1 OSR2 PAK3 PALB2 PAMR1 PCDHGA10 PCDHGA4 PCOLCE2 PDE5A PDGFD PDGFRL PDK4 PEAK1 PI16 PID1 PIK3R1 PKD2 PKDCC PLAAT5 PLAC9 PLCB1 PLPP1 PLPP3 PLSCR4 PLXNA4 PMP22 PPFIA1 PPM1M PPP3CA PRELP PRG4 PRKAR2B PRKG2 PRRG3 PTGFR PTGIS PTPRM RAI2 RAMP2 RCAN2 RELL1 RELN RERGL RGS22 RHOBTB3 RHOU RIPK4 RLF RNF115 SCARA3 SCARA5 SCN7A SDCBP SFN SGCA SGCG SH3BP5 SHE SHISA3 SLC17A7 SLC23A1 SLC29A1 SLC35F1 SLIT2 SMOC2 SOD3 SORBS1 SP5 SPOP SSC5D SSPN STARD9 STK32B SUSD5 SVEP1 SYNPO2 TBX15 TBX18 TCEAL3 TCEAL7 TCF7L2 TDG TENT5A TFDP1 TLE2 TLR4 TMEM100 TMEM109 TMEM132C TMEM150C TMEM176A TMEM178A TMEM47 TMEM71 TNMD TNS1 TRAK2 TRPC1 TSPAN18 TSPAN8 TXNDC15 TXNIP UST VEZF1 VIT WIF1 WTIP XPNPEP2 ZBTB20 ZFPM2 ZIC2 ZKSCAN4 ZNF222 ZNF296 ZNF385B ZNF415 ZNF423 ZNF501 ZNF521 ZNF667 ZNRF2 ZYG11A
Column: 12885_2021_8604_MOESM1_ESM.xlsx-Supplementary_Table_3-Supplementary_Table_3_Genes_in_the_module_9_for_normal_sample_in_the_GSE45216-98774_dataset

Genes (240): ABLIM1 ACOT9 ADAM12 ADM AGRN AJAP1 AK3 AKIP1 AKIRIN1 ANKRD52 ANKS6 ANO4 AR ARCN1 ARFGAP3 ARHGEF26 ATL1 AXIN2 BACE2 BARX2 BCL6 BMP1 C1orf226 C2CD2 C5orf15 C5orf46 CA13 CALU CANT1 CAT CCL21 CCR2 CD1B CD36 CDC20 CDC25B CDC45 CDK6 CDON CDR2L CHCHD3 CHP2 CLIC4 CLMB CLVS1 CMTM3 COMP CORO6 CSRNP3 CXCL8 DAPK2 DDR1 DERL1 DHRS3 DLL1 DOCK5 EDNRB EEF2K EFNA1 EHD2 EIF2AK4 ELF4 ELFN1 ELP5 EOGT ERP44 ERRFI1 F11R FAM234B FEM1A FEZ1 FLII FMNL2 FN1 G0S2 GALNT2 GALNT3 GAN GATA3 GATM GFPT1 GPR107 GPR37 GRN GSTA3 HCFC1 HDAC5 HS3ST3A1 HSD17B13 HTRA3 HUS1 IGBP1 IGF2BP2 IGF2BP3 IL11 IL24 IL34 INIP IRX3 ITM2A ITPK1 KAT6A KDELR1 KDELR2 KIF2C KIF3C KIRREL1 KLK1 KPNA7 KRT10 KRT9 KXD1 LEMD1 LIMA1 LNPEP LOXL2 LPCAT1 LSM12 MAD2L2 MAML3 MAPK1 MARVELD1 MDFI MET MFAP2 MGAM MMP1 MMP10 MMP13 MMP14 MRGBP MRM2 MSN MTHFD1L MYBL2 MYO9B NAAA NAV1 NCS1 NDRG1 NDRG4 NEB NEMP1 NFIC NID1 NID2 NMNAT3 NOTCH2 NRG1 NUDT7 NXN NYNRIN OTOL1 P3H1 PAK1 PARP1 PCDHB9 PCP4L1 PDCD6IP PDGFA PDLIM1 PDP1 PDPN PDZD2 PGM2L1 PGRMC2 PHGDH PIERCE1 PLAG1 PLK1 PLXNB2 PON3 POU2F3 PPT1 PRMT2IP PRNP PROS1 PRXL2C PSAT1 PTHLH PTK7 PTN PXDN PXN QNG1 QPCTL RAPGEF1 RAPGEFL1 RC3H2 RHBDD2 RHOB RIC3 S100A6 SAR1A SAT1 SCP2 SCRN1 SECISBP2L SESN1 SEZ6L2 SGIP1 SHC1 SNRPB SOX6 SPAG4 SPECC1 SPHK1 SPIN1 SPOUT1 SPRY4 SSBP2 SSH1 STXBP6 SULF1 SYNJ2 SYNPO SYPL1 TES TFAP2B TLX1 TMT1A TNC TRAM2 TREM1 TRIM13 TROAP TSPAN1 TSPAN17 TXNDC12 UAP1 UBE2T UBE2Z UGDH UHMK1 UNC13B USP3 VAV2 XPR1 ZBTB7B ZNF281
Column: 12885_2021_8604_MOESM1_ESM.xlsx-Supplementary_Table_4-Supplementary_Table_4_Genes_in_the_module_5_for_cSCC_in_the_GSE108008_dataset

Genes (302): AACS AADACL3 AADACL4 ABHD12B ABHD14B ABHD5 ABHD6 ABTB2 ACAA2 ACAT2 ACER2 ACLY ACOT1 ACSBG1 ACSF2 ACSL1 ACSM3 ACSM6 ACSS2 ADGRB1 ADGRG2 ADGRL3 ADTRP AGA AGPAT3 AGR2 AHCYL1 ALCAM ANKRD29 ANO10 ANO9 ANTXR2 APMAP APOC1 APOE APOOL ARK2C ARRDC4 ATG9B AWAT1 AWAT2 AXDND1 BCKDK BRI3BP C1orf122 C1orf210 CALD1 CCN4 CCNDBP1 CDC42EP3 CDKL2 CERS4 CFAP107 CHI3L1 CHI3L2 CIDEA CLMP CLPSL2 CLSTN1 CMKLR2 CMTM8 CNDP1 COX5A COX5B COX7B COX8A CPA6 CRAT CREG1 CS CST6 CTSV CYB5A CYB5B DAB2IP DACH1 DBT DCAF1 DDHD1 DDT DEXI DGAT2 DGAT2L6 DHCR24 DHCR7 DHRS11 DHRS7B DNASE1L2 DOP1B DUSP16 DUSP28 EBP ECHDC2 EEF1G EFNB2 EGR2 EGR3 EIF4E3 ELOVL1 ELOVL3 ELOVL4 ELOVL5 EPAS1 ERG28 ETFDH FA2H FADS1 FADS2 FAR2 FASN FAXDC2 FDFT1 FDPS FH FITM2 FOSL2 FOXC1 GAL GALNT12 GATA6 GDE1 GGT6 GK GK5 GLDC GNPAT GPD1 GPR27 GPT GPT2 HACL1 HADH HAO2 HERPUD2 HILPDA HIVEP2 HLCS HMGCR HMGCS1 HS3ST6 HSD11B1 HSD17B2 HSPD1 IFITM1 IGFL2 IGFL4 IL17RB INPPL1 INSIG1 IRX6 ISOC1 KIAA0513 KLF15 KLHDC8B KRT79 KRTAP13-2 LCN1 LETMD1 LPCAT3 LPIN1 LRG1 LRP3 MC5R MECR MERTK MEST MFAP3L MFSD12 MGST1 MOGAT1 MOGAT2 MPC2 MPDU1 MPZL1 MRPS25 MSMO1 MSRB1 MVD MVK NDP NDRG3 NHSL2 NNAT NOX4 NSDHL NTAN1 NUS1 OLAH OXA1L PANK1 PCK2 PCTP PDGFC PDHA1 PDHB PDLIM5 PDZK1 PEA15 PEBP1 PECR PEPD PEX11A PEX3 PGD PGM1 PGRMC1 PHACTR2 PHB2 PLIN2 PLIN4 PLK2 PM20D1 PMPCB PMVK PNLDC1 PNLIPRP3 PNPLA3 PNPLA5 PPARA PPARG PRDX2 PSAPL1 PTK2 RALGPS1 RARRES1 RASAL1 RBM47 RDH11 REEP6 RGS9BP RIMBP3B RLN1 RNF141 RNF145 RNF167 RNF24 RORC RPL10A RPS15 RPS6 SAMM50 SCAMP4 SCAP SEC14L4 SEC14L6 SEC31A SGK2 SGPP2 SHMT1 SIGMAR1 SIRPA SLC61A1 SMDT1 SMIM3 SOAT1 SOX7 SPIRE2 SPRR4 SRD5A3 SYN2 TDRD12 TF THRSP TIMP4 TKT TLCD1 TM7SF2 TMEM147 TMEM164 TMEM238 TMEM254 TMEM91 TMEM97 TOMM5 TRAFD1 TRAPPC6A TRIL TRIM55 TRIP10 TRMT44 TSPAN6 TST TTC38 TTC39B UBE2QL1 UBIAD1 ULK4 UNC5B UNG UQCC5 UQCRC2 USP19 XYLB ZBTB4 ZBTB44 ZNF254 ZNF385D ZNF43 ZNF462 ZNF532 ZNF91 ZNRF4
Column: 12885_2021_8604_MOESM1_ESM.xlsx-Supplementary_Table_5-Supplementary_Table_5_Genes_in_the_module_10_for_AK_in_the_GSE108008_dataset

Paper: PMC8306372 (part 1 of 2)
